Paper: PMC12511449
Source: Rummagene, which extracts columns of genes from supplementary tables. Genes are given as human symbols even where the study used another organism, and not in the table's order.

Column: 42003_2025_8853_MOESM7_ESM.xlsx-Fig_1-Source_data_for_Fig_1d
Genes (7): CCL1, CCL2, CCL3, CCL4, CCL5, CCL7, CCL8
